Paper: PMC5367300
Gene lists read by software from the paper's tables and supplementary files (Rummagene). Names were converted to human gene symbols, whatever the organism studied; row order is not kept.

Column: rsos160805.nxml--candidate_gene
Caption: based on their known role or on the role of homologues in melanic pigmentation (**table 3**)  Summary of seven candidate genes for colour variation in Zosterops borbonicus. Information based on OMIM (Online Mendelian Inheritance in Man), a database reporting large-scale genotype–phenotype associations in humans and laboratory mice. Positions correspond to coordinates on zebra finch reference genomeRS1AP1S2GPM6BTRAPPC2RAB9AAPXLOA1
Genes (7): AP1S2, GPM6B, RS1, SHROOM2, GPR143, RAB9A, TRAPPC2
